Source: Rummagene, which extracts columns of genes from supplementary tables. Genes are given as human symbols even where the study used another organism, and not in the table's order.

Genes (187): PDE4D, LNX1, MON1A, ALPK2, TXLNB, FILIP1, CYCS, ZNF471, ART3, STEAP3, ALG8, ZNF48, STAT5B, HK2, AKAP3, ZCCHC9, GNAO1, AMY2B, SLMAP, MET, PDXK, JUND, SLC25A35, APRT, LAIR1, MRPL51, COX10, MMP15, SMAP2, SMCHD1, DDX20, TAX1BP1, ABHD14A, TMEM266, ACSBG1, DDC, NQO1, BCAT2, AMOTL1, PDE7A, SLC68A1, USP18, PRCP, NUDT8, HPDL, ABCC4, P2RX5, MRPL12, COX7A2, PCDH12, ESRRA, PPP4R4, IGDCC4, PPP1R14C, NRG4, UBC, SLC25A39, CLEC16A, LAMC3, HSF2, CARNS1, P2RY2, PPP1R3B, MYO10, ENTPD5, CISD3, SLX4, FAM76B, RAB3A, MGAT4A, CRLS1, FIGN, SLC16A5, STAB1, ST8SIA5, CXCL1, SLC25A36, SLC41A1, CAMK2A, MYPOP, SLC43A2, RANBP2, GLUL, IDH3A, G2E3, PCTP, APIP, MPV17L2, CCDC88A, HGH1, SSH2, DCLRE1B, MAP3K20, ACTC1, TIMCC, CALCOCO1, CNTNAP1, RNF145, USP25, TTLL2, MBNL1, MKNK1, FUOM, AOC1, GALNT10, CPPED1, ARHGEF10L, PSAT1, CTSA, ZBTB11, RMI2, SLC35B4, KCNQ5, IGSF10, MTRES1, FASN, RTN4IP1, ZBTB16, RPP40, FADS1, FBXO30, ELF3, CDH22, ABHD8, TUBGCP4, CCDC6, NUDT15, IDH1, ADAM12, PPARGC1B, LY6D, ANKRD9, TRPT1, ANKRD33B, LGI3, PCDH7, PPM1K, CBLB, NAAA, MIDN, STAT5A, KLF11, DLG2, ARID5B, JAK3, RNF7, MCRIP2, RORC, ANO5, IGFBP5, ENDOG, TACC2, DHCR24, F13A1, COMTD1, SFXN4, OGA, SRD5A1, MTFP1, C10orf71, NPM3, XYLT1, ABHD4, TEX264, ALOX15, DOCK4, ACOT4, SCD, ATPSCKMT, EDN3, CAMTA1, EID2, C6orf136, GLRX5, ZFAND5, KIT, ELP6, TMEM106C, NMNAT3, GPD2, FAM13A, PELO, B2M, EBP, BCS1L, EYA4, PAFAH2
Column: 40104_2026_1509_MOESM1_ESM.xlsx-Sheet4-Unnamed_1

Genes (6): CAMK2A, SCD, IDH1, FADS1, NRG4, GLUL
Column: 40104_2026_1509_MOESM2_ESM.docx-1-Gene

Paper: PMC13660090
